Paper: PMC9889419
Source: Rummagene, which extracts columns of genes from supplementary tables. Genes are given as human symbols even where the study used another organism, and not in the table's order.

Column: 43440_2022_Article_431.nxml--Compd
Caption: revealed that there was a substantial inhibition of CYP1A2, CYP2A6, CYP2C19 and CYP2D6 (Table **12**)  Human cytochrome P450 inhibition by compound 44CYP2A6CYP2B6CYP2C9CYP2C19CYP2D6CYP2E1CYP3A4
Genes (7): CYP2C9, CYP2C19, CYP2A6, CYP3A4, CYP2D6, CYP2B6, CYP2E1
